Paper: PMC5554962
Source: Rummagene, which extracts columns of genes from supplementary tables. Genes are given as human symbols even where the study used another organism, and not in the table's order.

Column: main.nxml--Gene_Symbol
Caption: We found 43 candidates that met these criteria, but cell survival rates were variable (**Table 1**)  List of Genes Obtained from Screening Innate Immune Pathways that Were Significantly Affected by Baculovirus Transgene Expression in an A549 Cell LineIL1BTLR3RIP1CD14IKBKBXIAPIRF5IFNA7CXCL1TLR2PIK3CGLY96TOLLIPCCL4ZBP1ICAM1MAP2K6TBK1POLR3CPIK3R2MAPK3IFNA8ERBB2IPSUGT1MAP2K7CCL5TLR9TRAF6CXCL10CASP8PIN1CHUKIKBKETLR7LBPIL8IFNB1IFNW1DHX58CTSKIFNKMAP3K7
Genes (41): CASP8, CCL4, CCL5, CD14, CHUK, CTSK, CXCL1, CXCL10, CXCL8, DHX58, ERBIN, ICAM1, IFNA7, IFNA8, IFNB1, IFNK, IFNW1, IKBKB, IKBKE, IL1B, IRF5, LBP, LY96, MAP2K6, MAP2K7, MAP3K7, MAPK3, PIK3CG, PIK3R2, PIN1, POLR3C, SUGT1, TBK1, TLR2, TLR3, TLR7, TLR9, TOLLIP, TRAF6, XIAP, ZBP1
